Paper: PMC3347570
Gene lists read by software from the paper's tables and supplementary files (Rummagene). Names were converted to human gene symbols, whatever the organism studied; row order is not kept.

Column: AN20758251-06-021.nxml--TLR_type
Caption: is observed in cells of hematopoietic origin, such as macrophages, neutrophils, and dendritic cells (**Table 1**)  Activation of the transcription factors NF-κB and IRF by different TLRsTLR2/1/6TLR3TLR4TLR7TLR8TLR9
Genes (5): TLR3, TLR4, TLR7, TLR8, TLR9
